Paper: PMC7521508
Gene lists read by software from the paper's tables and supplementary files (Rummagene). Names were converted to human gene symbols, whatever the organism studied; row order is not kept.

Column: aging-12-103768-s001..docx-0-Supplementary_Table_1_Function_of_bromodomain-containing_proteins
Caption: could exert catalytic activities, such as ATP-dependent chromatin remodeling, histone acetyltransferase (HAT), methyltransferase [10] (**Supplementary Table 1**)
Genes (33): ATAD2B, BAZ1B, BAZ2A, BAZ2B, BPTF, BRD10, BRD2, BRD3, BRD7, BRD8, BRD9, BRDT, BRPF1, BRPF3, BRWD3, CECR2, CREBBP, EP300, KAT2A, KAT2B, PBRM1, PHIP, SMARCA2, SP100, SP110, SP140, SP140L, TAF1, TAF1L, TRIM28, TRIM33, ZMYND11, ZMYND8
